Paper: PMC9716034 (part 1 of 2)
Gene lists read by software from the paper's tables and supplementary files (Rummagene). Names were converted to human gene symbols, whatever the organism studied; row order is not kept.

Column: Table2.XLSX-AS-I-DEGs; Table2.XLSX-LBMD-I-DEGs
Caption: Click here for additional data file
Genes (19): AKT1, BCL3, C5AR1, CCL3, CD244, GZMB, HLA-DMB, HLA-DQA1, IFNAR1, IL17RA, PGLYRP1, PIK3CG, PPP3CA, PSMC5, PTGER2, PTPN6, S100A12, S100A8, TNF

Column: Table2.XLSX-AS-related_DEGs
Caption: Click here for additional data file
Genes (2006): AARS1, AARS2, ABCA1, ABCA5, ABCA7, ABCB1, ABCF1, ABHD14A, ABHD5, ABI3, ABITRAM, ABL1, ACAA2, ACADM, ACAP2, ACAT2, ACBD6, ACKR3, ACO1, ACOT4, ACP1, ACSL1, ACSL4, ACSL5, ACTB, ACTL6A, ACTR1B, ADA, ADAM10, ADAM17, ADAM8, ADAR, ADAT3, ADCK2, ADGRG1, ADGRG3, ADGRG5, ADIPOR1, ADISSP, ADK, ADM, ADPGK, ADRB2, AEN, AFG3L2, AGA, AGAP1, AGK, AGO4, AGPAT1, AGPAT2, AGTPBP1, AHCTF1, AHCYL1, AIFM1, AIP, AIRIM, AKAP7, AKR1B1, AKR1C3, AKR7A2, ALCAM, ALDH18A1, ALG3, ALG8, ALG9, ALKBH5, ALPK1, ALYREF, AMZ2, ANKRD13A, ANKRD16, ANKRD22, ANKRD39, ANKRD46, ANKRD9, ANPEP, ANTXR2, ANXA2, ANXA2R, ANXA3, ANXA7, AP1B1, AP1G1, AP4B1, APAF1, APEX1, APLP2, APMAP, APOBEC3A, APOBEC3G, APOBR, APOL3, APRT, AQP12A, AQP9, ARAP1, ARF3, ARFGAP2, ARFGEF1, ARFIP1, ARHGAP17, ARHGAP19, ARHGAP26, ARHGAP9, ARHGEF11, ARHGEF18, ARHGEF19, ARHGEF3, ARID3A, ARIH2, ARK2C, ARL1, ARL14EP, ARL2, ARL2BP, ARL4C, ARMC10, ARMCX2, ARMCX6, ARPC2, ARPC4, ARPC5L, ARRB2, ASB1, ASCL2, ASPRV1, ASPSCR1, ASTE1, ATF1, ATG10, ATG16L2, ATG4A, ATG9A, ATIC, ATOSB, ATP11B, ATP2A3, ATP2B1, ATP5F1A, ATP5F1B, ATP5IF1, ATP5MC1, ATP5MC2, ATP5MG, ATP5PB, ATP6V0B, ATP6V0E1, ATP6V0E2, ATP6V1C1, ATP8B2, ATP9A, ATPAF1, ATRAID, ATXN7L3, AUTS2, B3GNT5, B4GALT5, B4GALT7, BAG3, BANF1, BASP1, BAZ1A, BAZ2B, BCAS4, BCDIN3D, BCKDHA, BCKDK, BCL11B, BCL2A1, BCL2L12, BCL6, BCL7B, BCL7C, BEST1, BEX4, BHLHE40, BICD2, BIRC2, BKGD, BLMH, BLOC1S4, BLTP3B, BMP6, BMS1, BMX, BNIP2, BNIP3L, BOD1, BOLA3, BOP1, BRD2, BRD8, BRD9, BRI3, BRPF1, BRWD3, BST1, BTBD10, BTBD6, BUB3, C12orf57, C18orf32, C1QBP, C1RL, C2orf42, C3orf62, C6orf136, C6orf62, C8orf33, C8orf76, C9orf72, CA5B, CAB39, CACNA1E, CACNA2D2, CACYBP, CALM3, CAMK1D, CAMLG, CANT1, CAPN12, CAPZA1, CAPZA2, CARD11, CARD8, CARS1, CASC3, CASP1, CASP4, CBL, CBLB, CBLL1, CBS, CBX6, CCDC102A, CCDC106, CCDC127, CCDC28B, CCDC89, CCDC92, CCL3L1, CCL4L2, CCL5, CCNB1IP1, CCNQ, CCPG1, CCR7, CCT2, CCT3, CCT4, CCT7, CD160, CD2, CD247, CD3D, CD3G, CD40LG, CD6, CD69, CD7, CD81, CD83, CD96, CD99L2, CDA, CDC123, CDC16, CDC23, CDC34, CDC37, CDC42, CDC42SE1, CDK10, CDK14, CDK19, CDK4, CDK5R1, CDK5RAP1, CDK6, CDKN1C, CDKN2D, CDR2, CDS2, CEACAM1, CEBPD, CEMIP2, CENPB, CEP162, CEP19, CEP350, CEP63, CFL1, CFLAR, CHAMP1, CHCHD3, CHCHD4, CHCHD7, CHD7, CHIC2, CHLSN, CHMP1A, CHMP5, CHST12, CHSY1, CHUK, CIAO1, CIB1, CIRBP, CKAP4, CLCN7, CLDN9, CLDND2, CLEC4D, CLIC3, CLINT1, CLIP1, CLK4, CLTCL1, CMTM2, CMTM6, CMTM7, CNDP2, CNIH4, CNOT11, CNOT2, CNOT9, COA3, COG2, COMMD7, COP1, COPA, COPS6, COPS7B, COQ3, COQ6, CORO1C, CORO7, COTL1, COX10, COX17, COX20, COX4I1, COX8A, CPD, CPEB2, CPEB3, CPSF3, CPSF4, CR1, CREB5, CREBRF, CREG1, CRIP1, CRISPLD2, CRTC2, CRY2, CRYZ, CS, CSAD, CSE1L, CSF1R, CSF3R, CSGALNACT2, CSNK1E, CSTF2, CSTF3, CTBP1, CTBS, CTDNEP1, CTNNAL1, CTNNBL1, CTSA, CTSD, CTSK, CTSW, CUL1, CUL5, CUTA, CUX1, CX3CR1, CXCL14, CXCR3, CXXC1, CXXC5, CYB5B, CYB5R4, CYBB, CYBC1, CYC1, CYCS, CYFIP2, CYP1B1, CYP20A1, CYP27A1, CYP4F3, CYREN, CYRIB, CYSTM1, CYTH2, CZIB, DAD1, DARS1, DBNDD2, DBT, DCK, DCP2, DCTD, DCTN2, DCTN4, DDA1, DDB1, DDHD2, DDIAS, DDOST, DDX10, DDX19B, DDX24, DDX27, DDX39A, DDX3X, DDX46, DDX47, DDX55, DECR1, DEDD, DENND10, DENND2D, DENND3, DENND6A, DERL1, DEXI, DFFB, DGAT2, DGCR2, DGCR6, DGUOK, DHRS3, DHTKD1, DHX15, DHX37, DICER1, DIMT1, DIP2B, DIS3L, DISP1, DKC1, DMAP1, DMC1, DNAJA3, DNAJB6, DNAJC28, DNAJC3, DNAJC5, DNAJC8, DNAJC9, DNLZ, DNM2, DNMT1, DOCK5, DOCK8, DOK3, DOK4, DOLPP1, DPAGT1, DPH2, DPM3, DPP7, DPYD, DRG2, DSE, DUSP28, DYNC1I2, DYSF, E2F3, E4F1, EAF1, EBAG9, EBNA1BP2, EBP, ECH1, ECHS1, ECI2, EDC4, EDEM2, EDEM3, EEF1AKMT1, EEF1G, EEF2KMT, EI24, EID2, EID3, EIF2AK4, EIF2B1, EIF2B2, EIF2B4, EIF2B5, EIF3A, EIF3B, EIF3F, EIF3G, EIF3H, EIF4A1, EIF4A3, EIF4E3, EIF4EBP2, EIF6, EIPR1, ELAVL1, ELP3, EMC1, EMC4, EMC6, EMD, EMP3, ENO1, ENOPH1, ENPP5, ENSA, ENTPD1, EOLA2, EOMES, EPB41, EPHB1, EPHB4, EPHX2, EPOR, EPRS1, ERAP2, ERBB2, ERF, ERGIC2, ERI3, ERP29, ESD, ESYT2, ETFA, ETS1, ETS2, EVI2A, EVI5, EVL, EXOC1, EXOC3, EXOC6, EXOC7, EXOSC10, EXOSC2, EXOSC3, EXOSC7, EXOSC9, EXTL3, EZR, F5, FAAP100, FAM120AOS, FAM199X, FAM43A, FAM50A, FAM53B, FAM8A1, FANCE, FAS, FASLG, FASN, FASTK, FASTKD3, FAU, FBL, FBN2, FBXL3, FBXL5, FBXO11, FBXO21, FBXO22, FBXO31, FBXO8, FBXW4, FCGR1A, FCGR2A, FCGR3A, FCHO1, FCHO2, FCMR, FCRL3, FCRL6, FEM1C, FEZ2, FGFBP2, FHIP2A, FHL2, FIBP, FKBP14, FKBP1A, FLII, FLOT1, FN3KRP, FNBP1, FNDC3A, FNIP1, FNTA, FRAT1, FRY, FRYL, FTO, FTSJ1, FURIN, FUT6, FYB1, FZD7, GAA, GAB2, GABARAPL1, GALNT3, GALT, GASK1B, GATA3, GBA1, GCA, GCLM, GDE1, GDI1, GEMIN4, GFM1, GFOD1, GGA1, GIMAP1, GIMAP4, GIMAP5, GIMAP6, GK, GLG1, GLO1, GLOD4, GLRX3, GLRX5, GLT1D1, GLT8D1, GLUD1, GMDS, GMFG, GMIP, GMPR2, GNA13, GNAI3, GNB2, GNB4, GNE, GNL1, GNL2, GNLY, GNPDA1, GNPDA2, GORASP2, GOT1, GOT2, GPBP1L1, GPD1L, GPHRA, GPHRB, GPKOW, GPR146, GPR174, GPR18, GPR183, GPR63, GPR68, GPS1, GPSM3, GRINA, GRIPAP1, GRK6, GSE1, GSPT2, GSTP1, GTF2E2, GTF2H3, GTF3C6, GTPBP3, GTPBP4, GTPBP6, GYG1, GZMA, GZMH, GZMK, GZMM, H2AC18, H2AC20, H2AJ, H2BC21, H3-3B, H4C8, HACL1, HACL2, HADH, HAL, HAPSTR1, HARS1, HARS2, HAUS7, HAVCR2, HBP1, HCAR3, HCFC1, HCST, HDAC1, HDAC7, HDHD5, HEATR1, HECW2, HEG1, HERPUD2, HIBADH, HIC2, HIGD2A, HINT3, HIRIP3, HK2, HK3, HLA-DMA, HLA-DPA1, HLA-DRB3, HLX, HMCES, HMGB2, HMGN1, HMGN4, HNRNPA0, HNRNPA2B1, HNRNPDL, HNRNPM, HNRNPR, HNRNPUL1, HNRNPUL2, HOMER3, HOPX, HOXB2, HOXC4, HP, HPS6, HPSE, HSD17B7, HSDL2, HSF2, HSPA4, HSPA6, HSPA9, HTATIP2, HVCN1, HYCC2, HYLS1, IARS1, IBTK, ICAM2, ID2, IDH3B, IDI1, IDNK, IER3IP1, IER5, IFNAR2, IFNG, IFNGR2, IFRD1, IFT56, IGF2BP2, IK, IKZF3, IKZF5, IL12RB1, IL18BP, IL1RN, IL21R, IL2RB, IL32, IL6R, ILF2, ILKAP, IMP3, IMP4, INKA2, INPP5A, INTS3, INTS8, INTS9, IQGAP1, IQSEC1, IRAG2, IRAK2, IRAK3, IRF2BPL, IRF8, ITFG2, ITGAM, ITGAX, ITGB7, ITM2A, ITPK1, ITPR3, IVNS1ABP, JADE2, JAK2, JAML, JKAMP, JMJD1C, JUNB, KANSL2, KARS1, KAT6A, KATNBL1, KBTBD7, KCNJ15, KCNJ2, KCTD2, KCTD20, KCTD21, KDM1A, KDM2B, KDM3A, KDM4B, KHDRBS1, KHSRP, KIAA0040, KIAA0232, KIAA0319L, KIAA0513, KIAA1191, KIAA1671, KIDINS220, KIF1B, KIF27, KIFAP3, KIR2DL3, KLC3, KLHDC3, KLHDC8B, KLHL2, KLHL20, KLHL22, KLRB1, KLRD1, KLRF1, KLRG1, KPNA1, KRAS, KRTCAP2, KXD1, L3MBTL2, LAG3, LAGE3, LAMTOR3, LANCL2, LAS1L, LAT2, LCMT1, LCMT2, LCOR, LDHA, LEO1, LFNG, LGALSL, LGR6, LHFPL2, LHPP, LILRA5, LIN7A, LITAF, LMNB1, LOC400499, LONP1, LONRF1, LPAR1, LPAR2, LPAR5, LPGAT1, LPIN1, LPIN2, LPP, LPXN, LRATD2, LRFN3, LRRC47, LRRFIP1, LRRK2, LSM10, LSM2, LSM4, LSM8, LSMEM1, LSP1, LTA, LTB, LTO1, LUZP1, LY9, LY96, LYAR, LYPLA1, LYRM1, LYRM2, LYST, M6PR, MAD1L1, MAF, MAFF, MAGED1, MAGT1, MAN1B1, MAN2A1, MAN2A2, MAP1LC3A, MAP1LC3B, MAP2K4, MAP3K11, MAP3K2, MAP3K3, MAP3K5, MAP4K1, MAPK9, MARCKS, MARK2, MAST3, MATK, MBD6, MBOAT2, MBOAT7, MBTD1, MCCC1, MCEMP1, MCHR2, MCL1, MCM3, MCM7, MCOLN1, MCPH1, MCRS1, MCTP1, MCTP2, MCU, MDC1, MDH1, MDH2, MED10, MED13L, MED19, MED20, MEF2D, MEFV, MEGF9, METAP1, METTL1, METTL16, METTL9, MFGE8, MFN2, MFNG, MFSD1, MGAM, MGST3, MIA2, MICAL1, MICAL2, MIEF1, MIF4GD, MINDY1, MKNK1, MLF2, MMD, MME, MMP23B, MMP9, MMS19, MOAP1, MOCS2, MORF4L2, MOSPD2, MPHOSPH10, MPP1, MRFAP1L1, MRGBP, MRM2, MRM3, MRPL10, MRPL16, MRPL17, MRPL18, MRPL33, MRPL34, MRPL36, MRPL37, MRPL41, MRPL9, MRPS12, MRPS16, MRPS17, MRPS18B, MRPS21, MRPS26, MRPS30, MRPS35, MRPS6, MRPS9, MRTO4, MS4A7, MSN, MSRB1, MSRB2, MSRB3, MSTO1, MTA2, MTARC1, MTF1, MTFP1, MTHFS, MTIF2, MTMR3, MTMR4, MTO1, MTPN, MTRFR, MTX1, MUTYH, MVP, MX2, MXD1, MXD4, MYC, MYD88, MYL6, MYO1F, MYO5A, MYO9B, NAB1, NABP1, NADK, NAE1, NAGPA, NANS, NAPEPLD, NASP, NAT10, NBEAL2, NBN, NBPF10, NCALD, NCF2, NCK1, NCKAP1L, NCOA4, NCR1, NCR3, NDST1, NDUFA1, NDUFA11, NDUFA12, NDUFA3, NDUFA9, NDUFB11, NDUFB5, NDUFB7, NDUFB8, NDUFS3, NDUFS8, NDUFV1, NEDD8, NEDD9, NELFCD, NFAM1, NFE2L2, NFIL3, NFIX, NFKBIE, NFKBIZ, NGDN, NGRN, NHS, NIBAN1, NICN1, NIF3L1, NIFK, NIN, NIP7, NIPBL, NIPSNAP1, NIT2, NKG7, NLRC4, NLRP12, NME3, NMT2, NMUR1, NOA1, NOAZFP, NOL11, NOL6, NOL7, NOLC1, NONO, NOP53, NPC1, NPEPPS, NPL, NPLOC4, NPRL2, NPTN, NR2C2AP, NRBP1, NRDC, NRDE2, NSDHL, NSFL1C, NSMCE1, NSMCE4A, NSMF, NT5C, NT5C2, NTNG2, NUBP1, NUDC, NUDCD2, NUP107, NUP214, NUP35, NUP37, NUP62, NUP85, NUP88, NXNL1, NXT1, OCIAD1, OGA, OGFOD1, OGFR, OGFRL1, OPA3, OPLAH, OPN3, OS9, OSBP, OSBPL11, OSBPL2, OSBPL5, OSBPL8, OSCAR, OSER1, OSGEP, OSTM1, OTUD5, OXA1L, OXLD1, P2RX1, P2RY11, P4HA1, PABPC1, PABPC4, PACSIN1, PADI2, PAFAH1B3, PAFAH2, PAGR1, PAICS, PAK1, PAK1IP1, PAK2, PAN3, PANK2, PANX2, PAPOLA, PARN, PARP1, PARP3, PARP9, PARVG, PAXIP1, PAXX, PCCA, PCED1B, PCID2, PCMTD1, PCNX1, PCSK7, PCTP, PDCD2, PDCD2L, PDCD6, PDE4B, PDE4C, PDE6D, PDGFD, PDGFRB, PDHA1, PDHB, PDLIM7, PDPK1, PDXP, PDZD4, PDZD8, PEA15, PEAK3, PELI1, PELI2, PEPD, PEX5, PFDN1, PFKFB3, PFN1, PGD, PGRMC2, PGS1, PHACTR4, PHB1, PHC2, PHF19, PHF2, PHF20L1, PHF21A, PHF3, PHKA2, PHOSPHO2, PHTF1, PICALM, PIGK, PIGP, PIGU, PIK3AP1, PIK3CA, PIK3CB, PIK3CD, PIK3IP1, PIK3R1, PIN1, PINK1, PIP4P2, PISD, PJA1, PJA2, PKN2, PLAAT4, PLAC8, PLCH2, PLD3, PLEK, PLEKHA1, PLEKHA3, PLEKHF1, PLEKHF2, PLEKHO2, PLIN4, PLP2, PLPPR2, PLRG1, PLSCR3, PLXDC2, PNISR, PNO1, PNPLA2, PNPO, POC5, POFUT1, POGK, POLA2, POLB, POLE3, POLR1C, POLR2F, POLR2G, POLR3C, POLR3GL, POLR3H, POMGNT1, POMT1, PON2, POP5, PPFIA1, PPIA, PPIH, PPIL3, PPM1B, PPM1G, PPM1M, PPP1R10, PPP1R12A, PPP1R13B, PPP1R3B, PPP1R3D, PPP1R3F, PPP2R5A, PPP2R5E, PPP3CC, PPP3R1, PPP4R1, PPRC1, PQBP1, PRAM1, PRDM4, PRDX3, PREX1, PRF1, PRICKLE4, PRKACB, PRKCH, PRKCQ, PRKD2, PRKRA, PRMT1, PRMT6, PROS1, PRPF19, PRPH, PRPS1, PRPSAP1, PRPSAP2, PRRG4, PRSS23, PRUNE1, PSAP, PSEN2, PSG3, PSG9, PSMA1, PSMA5, PSMB10, PSMB5, PSMB6, PSMB7, PSMC2, PSMC3, PSMC4, PSMD10, PSMD8, PSMG2, PSTPIP1, PSTPIP2, PTBP1, PTBP3, PTCD1, PTDSS1, PTEN, PTGDR, PTGDS, PTGER4, PTGES2, PTGS1, PTGS2, PTK2B, PTP4A1, PTP4A3, PTPN2, PTPN4, PTPRCAP, PTPRM, PTPRN2, PTRH1, PUF60, PUS1, PVRIG, PWP1, PXN, PYGL, PYHIN1, QDPR, QPCT, QRICH1, R3HCC1, R3HDM4, RAB18, RAB1A, RAB21, RAB24, RAB32, RAB33A, RAB33B, RAB37, RAB43, RAB5A, RAB5C, RAB8B, RAB9A, RABL2A, RABL2B, RACK1, RAD17, RAD51, RAF1, RALB, RALBP1, RALGDS, RAMAC, RAN, RANGAP1, RAP2C, RASGRP1, RASGRP4, RASSF1, RASSF2, RASSF7, RB1CC1, RBBP7, RBCK1, RBM10, RBM14, RBM38, RBMX, RBP7, RC3H2, RCBTB2, RCC2, RCN2, RCSD1, RELB, REM2, REPIN1, RERE, RESF1, RETREG2, REV1, REXO4, RFC5, RFFL, RFTN1, RFX1, RGL2, RGL4, RGMA, RGS2, RHEB, RHOB, RHOBTB3, RHOC, RICTOR, RILPL1, RILPL2, RIMS3, RING1, RIOK1, RIPOR1, RIT1, RITA1, RLF, RMI1, RMND5A, RNASEH1, RNASEL, RNF10, RNF115, RNF121, RNF126, RNF13, RNF130, RNF135, RNF141, RNF144B, RNF149, RNF166, RNF19B, RNF216, RNF24, RNF7, RNFT1, RNPC3, RNPS1, ROCK1, ROPN1L, RP9, RPA2, RPGR, RPL12, RPL13A, RPL15, RPL18, RPL18A, RPL19, RPL22, RPL24, RPL27, RPL27A, RPL30, RPL36AL, RPLP0, RPLP2, RPP21, RPS11, RPS13, RPS14, RPS15, RPS15A, RPS16, RPS2, RPS25, RPS4X, RPS5, RPS6, RPS6KB2, RPUSD2, RPUSD3, RRAGA, RRAGD, RRAS2, RRP36, RRS1, RTCB, RTN2, RTN3, RTTN, RUBCNL, RUNX3, RUSF1, RUVBL1, RXRA, RXYLT1, S100A10, SAE1, SAMD3, SAMD4B, SAMM50, SAT1, SBF2, SBK1, SBNO2, SCAMP3, SCRIB, SCRN1, SCYL2, SDHA, SDR39U1, SEC22C, SEC61A1, SELENOS, SELENOT, SELL, SEMA3E, SEMA4A, SEMA4B, SEMA4D, SENP2, SEPHS2, SERINC1, SERPINA1, SERPINB1, SERPINB6, SERTAD1, SESN3, SETD2, SF3A3, SF3B3, SFMBT1, SFR1, SGF29, SGSM1, SH2B2, SH2D1B, SH2D5, SH3BP5L, SH3GLB1, SHC1, SHISA5, SHOC2, SHPK, SIAH2, SIGLEC5, SIL1, SIN3A, SIPA1L2, SIPA1L3, SIRPB1, SIRT4, SIVA1, SKAP1, SKAP2, SKIC8, SLA, SLAIN1, SLAMF1, SLAMF6, SLC10A7, SLC12A6, SLC16A3, SLC19A1, SLC22A15, SLC22A4, SLC25A20, SLC25A22, SLC25A25, SLC25A28, SLC25A3, SLC25A37, SLC25A42, SLC25A43, SLC25A44, SLC25A5, SLC26A11, SLC26A8, SLC2A14, SLC2A3, SLC2A4RG, SLC2A6, SLC31A1, SLC33A2, SLC36A1, SLC37A3, SLC37A4, SLC38A2, SLC40A1, SLC41A3, SLC45A4, SLC52A2, SLC66A3, SLC6A13, SLC6A6, SLC75A1, SLC9A8, SLCO3A1, SLF2, SLK, SLMAP, SLPI, SLTM, SLU7, SMAD7, SMARCA4, SMARCAL1, SMARCD3, SMCHD1, SMG7, SMYD2, SMYD4, SNAP23, SNAPC5, SNAPIN, SNRK, SNRPB, SNRPB2, SNRPD2, SNRPD3, SNRPF, SNRPN, SNU13, SNURF, SNX13, SNX15, SNX17, SOAT1, SOCS2, SOD2, SON, SORBS3, SORL1, SP100, SP3, SP4, SPAG9, SPARC, SPAST, SPCS1, SPCS2, SPHK2, SPI1, SPOCK2, SPON2, SPOPL, SPOUT1, SPPL2A, SPRY2, SPRYD7, SRBD1, SRF, SRPK1, SRRT, SRSF5, SRSF8, SRSF9, SRXN1, SSBP1, SSH2, SSR2, SSRP1, ST3GAL4, ST3GAL6, ST6GALNAC2, ST8SIA4, STAG2, STARD3, STAT3, STAT4, STAT5A, STAT5B, STEEP1, STK25, STK3, STK38, STK38L, STK39, STK40, STOML2, STX10, STX11, STX3, STX6, STXBP2, STXBP5, SUCLG1, SUCLG2, SUGT1, SULT1A1, SULT1B1, SUMF2, SUMO3, SUN2, SUPT4H1, SURF6, SUSD3, SUSD6, SUV39H1, SVIL, SYN2, SYNCRIP, SYNJ1, SYPL1, SYT11, SYTL2, SYVN1, TAB2, TACC3, TAF6L, TAF9, TAF9B, TAGLN2, TAPBP, TARP, TASP1, TBC1D14, TBC1D2B, TBC1D31, TBC1D3B, TBCE, TBK1, TCAF1, TCEA1, TCEAL4, TCF25, TCIRG1, TCTN3, TDP1, TDP2, TEDC1, TENT5C, TFB2M, TFDP1, TFE3, TGDS, TGFA, TGFBR2, TGFBR3, TGIF1, THAP11, THEM6, THOC3, THOC5, TIGD5, TIMELESS, TIMM21, TIMM29, TIMP2, TIPE1, TJAP1, TKT, TLE3, TLE4, TLK1, TLN1, TLR1, TLR4, TLR5, TM2D1, TM9SF1, TMCC3, TMED3, TMED4, TMEM109, TMEM121B, TMEM134, TMEM138, TMEM140, TMEM141, TMEM14A, TMEM14B, TMEM14C, TMEM160, TMEM184B, TMEM203, TMEM205, TMEM230, TMEM258, TMEM41A, TMEM42, TMEM71, TMEM87A, TMEM88, TNFAIP2, TNFAIP6, TNFAIP8, TNFRSF1A, TNFSF10, TNFSF13B, TNIP1, TOLLIP, TOMM22, TOMM34, TOMM40, TOPORS, TP53I11, TP53I3, TP53INP1, TPM1, TRAFD1, TRANK1, TRAPPC14, TRAPPC2, TRAPPC4, TRAPPC6A, TREML2, TRIB1, TRIM21, TRIM25, TRIM27, TRIM32, TRIM38, TRIM4, TRIM56, TRIM68, TRMT5, TRPM6, TRPT1, TSC22D4, TSEN15, TSPAN3, TSPAN31, TSPAN32, TSPOAP1, TSPYL1, TSR2, TSSC4, TTC16, TTC27, TTC4, TTF2, TTLL3, TUBB, TUBE1, TULP4, TUT7, TXK, TXLNA, TXNRD1, TYSND1, UBA1, UBA3, UBAC2, UBALD2, UBAP1, UBAP2L, UBE2D2, UBE2D4, UBE2G2, UBE2N, UBE2R2, UBE2W, UBE3C, UBE4A, UBE4B, UBIAD1, UBQLN4, UBR4, UFC1, UFM1, UFSP2, UNC13A, UNC13D, UNC50, UNG, UNKL, UPF2, UPRT, UQCC1, UQCRFS1, UQCRH, URI1, URM1, UROS, USF1, USP15, USP32, USP47, USP8, UTP14C, UTP4, UTP6, UVSSA, UXT, VAC14, VAMP3, VAPA, VARS2, VASP, VCF1, VCPKMT, VDAC1, VDAC3, VEGFB, VKORC1, VMA22, VNN1, VPS13B, VPS16, VPS36, VPS37B, VPS8, VPS9D1, WAC, WASF2, WBP2, WDCP, WDR18, WDR24, WDR26, WDR33, WDR43, WDR44, WDR54, WDR6, WIPF1, WLS, WTAP, WWC3, XBP1, XK, XKR8, XPNPEP3, XPO4, XPO6, XRCC6, XYLT2, YARS1, YARS2, YIF1A, YIPF1, YOD1, YPEL2, YPEL3, YPEL5, YRDC, YTHDF3, YWHAQ, ZBTB14, ZBTB17, ZBTB34, ZBTB38, ZBTB9, ZC3HC1, ZDHHC12, ZDHHC14, ZDHHC17, ZDHHC18, ZDHHC8, ZDHHC9, ZFAND3, ZFP90, ZFYVE16, ZFYVE27, ZMAT3, ZMYM2, ZMYM6, ZMYND11, ZNF106, ZNF134, ZNF185, ZNF207, ZNF22, ZNF263, ZNF281, ZNF329, ZNF33A, ZNF384, ZNF395, ZNF428, ZNF438, ZNF511, ZNF516, ZNF549, ZNF557, ZNF570, ZNF577, ZNF615, ZNF668, ZNF689, ZNF74, ZNF792, ZNF823, ZNF830, ZNF831, ZNFX1, ZNHIT2, ZSCAN2, ZSWIM6, ZSWIM8, ZW10
